Paper: PMC9356243
Source: Rummagene, which extracts columns of genes from supplementary tables. Genes are given as human symbols even where the study used another organism, and not in the table's order.

Column: 4954457.f1.docx-0-gene
Caption: Table S1: the fatty acid metabolism-related differentially expressed genes (DEGs) between CC specimens and normal specimens  Click here for additional data file
Genes (49): TECR ACACB TDO2 HSD17B11 EHHADH ACBD7 CPT1B HSD17B7 ACOX2 LGALS1 GPD2 ALDOA ACACA DHCR24 ALDH1B1 ACAT1 INMT AOC3 HSP90AA1 ACOT7 CA2 LTC4S ACOT11 NUDT19 SCD ALOX12B CYP2J2 IDH1 HACD2 CA4 CPOX FASN CYP1B1 PTGIS CEL HCCS ACAT2 H2AZ1 DBI SLC27A2 CYP2U1 HSPH1 PCCB NSDHL GABARAPL1 SERINC1 ADH1B ACOT4 THEM5
